Source: Rummagene, which extracts columns of genes from supplementary tables. Genes are given as human symbols even where the study used another organism, and not in the table's order.

Genes (5): WEE1, PIM1, IDH1, TNFSF10, GPRC5A
Column: cancers-13-04634.nxml--Agent
Caption: of HuR inhibition with chemotherapeutic and a variety of other agents [53,54,55,56,57] (Figure 2, **Table 1**)  Agents interacting with HuR in a posttranscriptional level and their therapeutic outcomePIM1IDH1WEE1AbemaciclibGPRC5ATRAILPARPis

Paper: PMC8471481
